Paper: PMC5406084
Source: Rummagene, which extracts columns of genes from supplementary tables. Genes are given as human symbols even where the study used another organism, and not in the table's order.

Column: medi-96-e6650-s001.doc-0-Gene
Caption: Supplemental Digital Content
Genes (8): CDH15 CDH3 PCDH10 CDH1 CDH5 CDH13 CDH11 CDH8
